Source: Rummagene, which extracts columns of genes from supplementary tables. Genes are given as human symbols even where the study used another organism, and not in the table's order.

Genes (203): DES, FYCO1, LBH, CD109, SLC16A7, APOL3, SLC10A7, SLC39A3, ATG4B, SRRM2, KNCN, IQCJ, ZC3H12D, AANAT, MPV17L2, LSAMP, BTNL8, YWHAB, IFT56, BEND7, SNX22, MCPH1, UBALD1, FKBP7, DEFB126, PPP1R2, SLC29A1, TMCC3, N4BP2, DNAJC5, SOX11, ALDH4A1, SLC30A6, SMIM3, MAD2L2, UNKL, CRIP2, TMEM215, SYN1, TMEM156, GM2A, DGKD, ZNF835, GOLGA3, MTMR12, ZNF850, GIPR, ACVR2B, FXYD7, TMEM14B, TMEM218, STK32B, GUCA2B, MBOAT2, POLR2F, GNG7, ZNF558, ARID2, TMEM33, PPP1R16B, PXDC1, EPS8L2, SH3RF2, SUFU, STAT1, MARVELD1, KIAA0513, MMD2, NTRK2, AP2M1, PITX3, FOXL1, SC5D, IGFBPL1, CUTA, ARF1, DPH1, FLVCR2, SPRR2A, ADCY2, LRRC8A, ITGAM, PRX, GRSF1, RAET1E, SPATA12, PPARGC1B, ZFR2, GRHL2, SLC43A2, RPP25, N4BP3, DRC8, MSLN, NETO1, HAUS3, UBE2V1, PRR23E, PPP1R14C, SBNO1, B4GALT5, ADRA2B, OBSL1, ATP2A3, PLXNA4, PCYT1B, LY6D, RASA4B, IRF9, PPP2R2C, ZNF714, RASA4, SPRR2E, FAM120C, PREX1, ALDH3A2, GLYCTK, TOR1A, INSL3, ABL2, KSR2, ZYX, TMEM119, UCMA, EHBP1L1, SPECC1, ZBED1, LY9, PDE2A, ATF7, PHF21B, PPIF, GPR88, SMU1, UCP3, DLG4, TEAD1, KIAA1549, SV2B, OSBPL2, ZBED11, RIC3, ARFIP2, SFRP1, E2F2, ENO1, GSTM2, THEM6, TMEM98, SLF2, AMMECR1L, SYT15, CHML, MCF2L2, GRIP2, SLCO2A1, ATG7, FANCL, FNDC10, ADCYAP1R1, TCF3, PRTG, DTX4, NCOA7, CDKN2A, CEP41, PIGL, TP73, MCF2L, FAM168A, LRRTM4, POLR2A, KCNE1, TFCP2L1, ARTN, CDK5R1, ZNF529, ATG9B, LPIN1, SETD4, PEDS1-UBE2V1, IGF2, TSPAN14, CLDN16, PAX7, ABLIM1, IFNLR1, COG4, INTS15, C3orf62, IER5L, FBXO36, SLC16A2, ABHD4, CHMP6, NPTX2, PLEKHM3, BMPR2, UBN2, FANCC, ARMC3, TCERG1, WTAP
Column: 41065_2018_55_MOESM5_ESM.xlsx-Sheet1-Unnamed_1
Caption: in downregulated target mRNAs. Targets of miRNAs were predicted by miRanda and TargetScan(Additional file **5**)  Predicted targets of has-miR-542-5p. (XLSX 32 kb)

Paper: PMC5769523
